Paper: PMC5079659
Source: Rummagene, which extracts columns of genes from supplementary tables. Genes are given as human symbols even where the study used another organism, and not in the table's order.

Column: pone.0164768.s006.docx-0-Gene_Symbol
Caption: Viral protein levels and ANDV release determined by western blotting and plaque assays, respectively.(DOCX)  Click here for additional data file
Genes (11): DNM2 AP2M1 ARF6 NSF CLTC RAB5C ARF1 CAV1 CDC42 AP1G1 TSG101

Column: pone.0164768.s004.docx-0-Control_or_Targeted_Gene_Symbol
Caption: HMVEC-L, as determined by analysis of variance (ANOVA) with Bonferroni correction (Fig 1 and **S1 Table**)  Results of siRNA screening.(DOCX)  Click here for additional data file
Genes (139): CAV3 MAPK8IP3 AP2B1 ROCK1 ITSN2 RAB5A TSG101 RAB6A WASF2 TNIK DNM3 CLTC DIAPH1 COPA RAB2A RAB4A RHOA ATM WASF3 DNM2 DAB2 EPS15L1 PIK3CG MAP4K2 AP2A2 ATG12 DNM1 RAB11A SYT1 CDC42 EEA1 AP1G1 ROCK2 IP6K3 VPS4A ACTR2 CAV1 PICALM STAU1 ARF1 ITSN1 RAB5C SH3GLB2 CYTH3 VAMP1 ADAM10 ACTR3 PI4KA SNX1 RAB3D SNX2 ARPC4 WASF1 EPN2 ARF6 CBLB PAK1 RAC1 CIB2 CLTA GIT1 CFL1 CBL NEDD4 RAB6B RAB11B ARRB2 ARPC3 ARFIP2 CLTB HGS CIB3 PIK3C2G RAB7B LIMK1 RAB3A CBLC ARRB1 VAPA RAB1A ERC1 NSF MAP1LC3A MAPK8IP1 HIP1 EPS15 ARPC5 RAB8A CAMK1 PACSIN3 EFS SYNJ1 VCP RAB11FIP5 ATP6V0A1 AMPH AP2A1 AP4E1 SAR1A PIP5K1A RAB3B SYNJ2 GRB2 PDCD6IP AP1M1 BIN1 RAB29 ARPC1B MAPK8IP2 CIB1 AP2M1 AP3D1 RAB8B CLINT1 RAB3C CAV2 SH3GLB1 SYT2 EPN3 VAV2 ASAP2 ARPC2 SEC13 VAMP2 HIP1R RAB4B GORASP1 RAB5B EPN1 EZR SNAP91 AP1M2 WAS NEDD4L FYN BECN1 VAPB CLTCL1 PACSIN1
